Paper: PMC10325042
Source: Rummagene, which extracts columns of genes from supplementary tables. Genes are given as human symbols even where the study used another organism, and not in the table's order.

Column: pgen.1010445.s011.xlsx-Sheet1-Unnamed_2
Caption: by altering transcription factor binding or chromatin state using Haploreg [18]. As shown in **S2 Table**  Transcription factor binding sites predicted to be altered by MUC5B pQTL variants.(XLSX)  Click here for additional data file
Genes (6): BHLHE40 EBF1 IKZF1 PBX1 PBX3 RBPJ
